Gene lists read by software from the paper's tables and supplementary files (Rummagene). Names were converted to human gene symbols, whatever the organism studied; row order is not kept.

Genes (6): SFPQ, QKI, YTHDC1, PTBP1, CLASRP, SRSF7
Column: dee-0003-0074.nxml--Gene
Caption: In the GSE281**4**  Microarray gene expression changes in the CA1 hippocampus (grey matter laser capture microdissection; GSE28146 microarray)QKIPTBP1SFPQSRSF7SFRS16YTHDC1

Paper: PMC3617979
